Paper: PMC11492086
Gene lists read by software from the paper's tables and supplementary files (Rummagene). Names were converted to human gene symbols, whatever the organism studied; row order is not kept.

Column: mmc1.pdf-2-Protein_name
Genes (22): GPX3 SOD1 DIO1 SEPSECS SECISBP2 SEPHS1 SELENOW TXNRD2 GPX1 TXNRD1 SELENOP SELENBP1 GPX2 GSR PRDX5 TXN SELENOM SEPHS2 SELENOF GPX4 SCLY CAT

Column: mmc1.pdf-3-SELENOK
Genes (23): CDC25A TPO TG EEFSEC ALAD TXNRD3 DIO2 GPX6 DDIT3 TF BRCA1 CHKA SOD2 PRDX6 SELENON SELENOS CCNA2 SQLE SELENOI GPX5 MSRB1 CP SELENOT

Column: mmc1.pdf-4-DMGDH
Genes (6): SELENOV PIK3R1 ALB CDK1 GLRX GADD45A
